Paper: PMC6685065
Source: Rummagene, which extracts columns of genes from supplementary tables. Genes are given as human symbols even where the study used another organism, and not in the table's order.

Column: fncel-13-00352.nxml--Affected_gene
Caption: of other examples of NCRE alterations, mainly in relation to disorders affecting the brain (**Table 3**)  Alterations of non-coding regulatory elements in diseases related to the central nervous systemSHHPAX6GPR56SNCAVIPR2LMNB1ARX
Genes (7): ADGRG1 ARX LMNB1 PAX6 SHH SNCA VIPR2
